Paper: PMC12343544
Gene lists read by software from the paper's tables and supplementary files (Rummagene). Names were converted to human gene symbols, whatever the organism studied; row order is not kept.

Column: DataSheet2.xlsx-Table_S3-Table_S3_18_genes_coefficients
Genes (18): A2M ACAP1 ADRB2 CCR7 CH25H CR2 CTSH CX3CR1 DPYSL2 FASTKD4 FRZB LAMC2 MFAP4 PCDH7 PIK3IP1 PSTPIP1 PTGDS STEAP1
